Source: Rummagene, which extracts columns of genes from supplementary tables. Genes are given as human symbols even where the study used another organism, and not in the table's order.

Genes (567): APOH CEL SEMA3F DSTN ANXA4 GALNT2 ANPEP CAPG PRDX5 HP RHOC TNFRSF11B GLB1L ALKAL1 PDE3B TC2N CD9 MDK CES4A CRISPLD1 CANT1 IGLL5 EEF1G SOSTDC1 GNAI2 C4B ANXA6 ALDH9A1 FBN1 SDF2 F2 GBA1 LTF TGFB3 FASN TMED10 POLR1A ARHGDIA TXNDC16 APOB ACTG1 SRI RPL34 LIPH COL6A2 IFI16 PTPRF TM9SF2 RPL13 SND1 EIF3L CD63 VPS18 RPS17 TGFB2 C1QTNF1 FGB GANAB RPS10 LOX GDI2 MYH14 GPRC5B CTSB PLG TLE2 B4GALT4 LANCL1 C16orf89 MUC4 GMPPA NUCB1 RACK1 RPL19 CFI NHERF1 PGK1 SERPINE2 RPS5 GNPTG RPN2 NHLRC1 OARD1 RPS13 ANXA1 S100A11 ACTB PSAP PCYOX1 CDH1 S100A14 RPL17 PSMD8 PON1 CD36 HLA-DRB4 COL6A1 ALDOA CD14 ARF6 PDGFRL TOR1B RAB21 CES3 IFI30 DARS1 CCDC116 FUT2 HLA-DRA RPL35A DMBT1 RPL4 ARG1 GLG1 ZG16B IGFBP2 SIL1 MYH9 APOC3 CASP14 CTSC TSPAN6 PLA2G3 KPLCE GALK1 LGALS3BP APOA2 MRC1 TXN GALC FMR1NB PDF RPL3 P4HB RPS9 SPTBN4 APCS RPL6 CPZ PRAMEF4 CSTA CHRDL2 MGP JMJD8 MOGS XDH TNFSF13 LARGE2 LDHB NAAA FGG MPZL1 DSP GALE B3GAT3 ACTR2 S100A9 CSN3 TTR SARS1 TCN2 PDCD6 CMPK1 DSC3 QPCT MATN2 C1QC CIB1 MGAT1 ANXA3 A1BG TIMP3 PDCD6IP PDIA3 UGGT1 VTN HSP90AB1 PPIC HYOU1 ADAMTS1 HSP90AA1 DCXR MEST RPS15 SPCS3 SFRP1 CD82 ASPH ARPC2 CLTC CTSS SERPINF2 VARS1 RPS18 HPX APOE PRSS3 RPS4X APRT PI15 IGF2R RPL23 VPS29 SUMF2 MAN2B2 WDR1 SAR1A GNB2 PGD NAGLU DSG1 UXS1 TIMP4 RPL30 FOXN4 DEFB1 QSOX1 LAMP1 RPL14 PSMB1 GUSB CLIC4 CST3 IQGAP1 FGFBP1 HRG KLK6 AZGP1 PFN1 APOD PHGDH DSC1 GC S100A16 GCNT3 LPL RPS19 LRRIQ1 KPRP NME3 SYNE1 ESD GLIPR2 JUP SULF2 PKM CA11 GCA SDCBP CHI3L1 RPS8 PAM EPRS1 RHOA YWHAB RPS21 PGM1 MSN C1QTNF5 JCHAIN RPL11 MDH1 CSRP1 MYL1 LYZ FN1 LTBP3 SLC5A1 KRT6B S100A8 GMPPB ANKRD26 PPIB SERPINA5 ACTR10 GFPT1 HSPA8 RTN4 RAB7A TACSTD2 TF CLIC1 TIMP1 IDH1 PRDX2 TPP1 GPX7 RB1CC1 DNAJC3 STC1 H4C1 A2M DPYSL3 PCSK6 SERPINA1 LRRC26 UGP2 ABHD14B ORM1 PIGT PLOD3 EFEMP2 EPCAM SERPINC1 RPS28 RPS16 STAU1 B4GALT5 SARAF OS9 LGMN RPL5 CD74 GMDS PLIN2 VWA2 MVP RPS7 RPL18 LAP3 TPI1 PRADC1 IL19 KNG1 DNAJB9 LGALS7 PTHLH UBA1 CLU SERPINA3 FBLN5 GPX3 B4GALT1 PPIA MIF HSPA5 RPL38 FUCA1 FABP5 B2M PROM1 MATN3 DEFA4 RPL22 MYO6 CTSG PIGR PIP PCOLCE2 MPP1 CFHR1 PTBP1 RPS14 EEF2 YWHAE RPL18A RAB18 PTGFRN S100A1 SELENOF NPNT ACO1 RPL27A LPO CD81 GAPDH RPS6 RPL21 CTSD SYNC LIPG VWA1 PRSS22 CSTB BMP1 ACSS2 CYB5R1 EZR BRPF1 ADAM15 PLOD1 RPL15 GPX4 NEU1 RPL7A SLC34A2 RPL32 ABCG2 ANGPTL4 RASSF6 CFL1 RPS15A NIN AGPAT1 GNG12 RPS3A C4BPA CYBRD1 TMX3 C3 FAM3B PKP1 RPL13A PCDHGA8 NUCB2 MMP7 IGK RPL8 MARCKSL1 CLDN7 MANBA METRN SPP1 MIA CXCL17 NAMPT AKR1A1 CCL28 SERPINF1 TNC YWHAG HSPB1 RPL24 RPL29 DPYSL2 OLAH PCOLCE GFUS NPC2 LTBP1 RNASE4 AHSG VAT1 DPM3 FABP3 YWHAQ DCD C8A SCPEP1 CDC42 LCN2 ELANE SERPINB12 MUC1 LSR CSTF3 RPL37A GRN KIAA0319L CCL20 YWHAZ FTH1 BTN1A1 PRDX1 CNDP2 LDHA PRDX4 CFH RPN1 B3GNT9 RPS20 TNFSF10 GSTK1 SPRR1B LY96 RPL9 GLRX SERPING1 RPS3 S100A13 RETREG2 HAPLN3 TMPRSS4 CHADL RPL27 HLA-C PLXNB1 PLIN3 HBA1 FGA LFNG ARPC1B SEMA3G CD59 APOA1 PRDX6 MMP14 GREM2 EFEMP1 RPS25 MPO HHIPL2 CSN2 RNF40 CHID1 RPS26 CD55 PCMT1 AKR7A2 PNP SLC6A14 CTSH SELENOP ANXA5 ACSL1 ACTR3 CUTA RPL28 CALR PADI2 SLC25A29 CA6 HSP90B1 CLEC3B DSC2 EHD4 FOLR1 TGM1 ADAM10 ATP6AP1 RPL35 TOR2A C4A DAG1 CFB PFKL CSN1S1 SERPINB5 NTN4 HLA-A C6orf15 ARF4 MYL6 STOM DNAJB11 LALBA GNB1 DDOST TMEM59 RPS12 RPL10A FDCSP APP RPLP2 ANG SELENBP1 RPS11 PEBP1 PRTN3 LMAN1 ACE ENO1 MFGE8 RAB14 DBI SPRR1A MAN2A1 APOA4 RNASE3 IGLL1 ACLY RPL12 TSKU RPS24 RPSA PRPS2 RPL23A
Column: JEV2-15-e70398-s003.xlsx-Sheet1-Unnamed_1

Paper: PMC13770905
